Paper: PMC9120943
Gene lists read by software from the paper's tables and supplementary files (Rummagene). Names were converted to human gene symbols, whatever the organism studied; row order is not kept.

Column: fonc-12-855167.nxml--Antibody
Caption: analyses were performed using primary antibodies against the proteins indicated in the table ( **Table 3**)  Antibodies for Western BlotRESTMLL4EZH2SUZ12G9AGLPUTXACTINBRD4
Genes (6): EHMT2, SUZ12, REST, BRD4, EZH2, KDM6A
